Gene lists read by software from the paper's tables and supplementary files (Rummagene). Names were converted to human gene symbols, whatever the organism studied; row order is not kept.

Genes (5): AVP, CRH, GAPDH, HPRT1, OXT
Column: v1.xml-TABLE_2-Gene

Paper: PMC3477290
